Paper: PMC2713969
Gene lists read by software from the paper's tables and supplementary files (Rummagene). Names were converted to human gene symbols, whatever the organism studied; row order is not kept.

Column: 1755-8794-2-33.nxml--Gene; 1755-8794-2-33-S3.doc-0-Unnamed_0
Caption: relative to males for the qRT-PCR targets CXCL1, HMOX1 and ICAM1 (see Additional File **4**)  Genes differentially expressed between genders with log-transformed signal intensities ≥ 7 (Microarray study)-EIF1AXTMEFF2FLOT1EIF2S3RPS4XMGC71993EEF1A1SPOPERBB2IPUHMK1PP784HMGN4C10orf45HTATSF1GNG2
Genes (11): CXCL1, HMOX1, PTGS2, SERPINE1, TNF, ICAM1, IL1RN, IL6R, TGFB1, IL1B, MMP9

Column: 1755-8794-2-33.nxml--Gene_Name
Genes (14): EEF1A1, UHMK1, TMEFF2, MRFAP1L1, HMGN4, EIF2S3, FAM107B, ERBIN, FLOT1, EIF1AX, SPOP, GNG2, RPS4X, HTATSF1
